Source: Rummagene, which extracts columns of genes from supplementary tables. Genes are given as human symbols even where the study used another organism, and not in the table's order.

Genes (212): NDUFB5, PSMD11, MRPL11, SOD2, ATG7, SLC25A5, PGM3, COX15, PSMA5, SLC25A28, MT-CO3, PRKAA2, EIF6, COXFA4, SLC16A4, MCM2, ATP5PF, ATP5MF, PSMD6, MT-ND5, WIPI2, TTC19, MRPL37, PSMA2, GABARAP, PSME4, MRPL22, NDUFS8, MSRA, MRPL34, NDUFB9, RB1CC1, PIK3C3, SDHAF3, ATG12, MRPL46, CDK6, MCM5, PSMD8, PSMA6, NDUFA8, COX10, ORC1, NDUFB10, NDUFAF4, MCM10, CDK2, NDUFAB1, NDUFA13, PSMD13, TIMM23, ATP5F1A, COX6B1, CHST5, MRPL45, PSMC2, GAPDH, OGT, ACO2, TOMM40, DNM1L, ATF4, ATG3, ATG4A, MT-ND1, NDUFB2, PSMD4, CAT, PRDX3, MRPL2, MRPL38, NDUFS5, UQCR10, NDUFS2, NDUFAF3, PSMC6, MT-CO2, TOP2A, MCM6, GFPT2, MRPL47, TIMM44, MAPK1, ATP5F1D, PFKM, UQCRFS1, TOMM7, NDUFC2-KCTD14, NDUFA6, TPR, PGLS, E2F3, NDUFA7, MRPL16, MRPL35, UQCRH, PSMD7, SUCLA2, NDUFAF2, CDK1, SOD1, ATG2A, CCNA2, RRAS2, MAPKAPK3, BECN1, OGDH, MRPL51, PIK3CD, ATP5PB, ADPGK, COX18, ATP5F1B, TIMM8A, NDUFV2, SDHC, PSMD14, MRPL1, UQCRB, MRPL39, NDUFA10, RPTOR, ACAD9, PIK3R3, COX5A, GPX3, MRPL30, MRPL28, ERBB4, SDHAF2, TIMMDC1, LDHA, PSMG1, MRPL54, GSS, COX19, NDUFS7, MRPL20, PSMA1, PDPK1, PSMA4, SLC25A48, MRPL19, NDUFA5, UQCRC2, CCNE1, NDUFB3, RAB7A, MRPL24, MRPL49, PSMD3, AKT3, MT-ND3, GNPDA2, PSMD1, RPS6KB1, MRPL3, MAPK8, MRPL42, NDUFS4, HK2, E2F5, PSMC1, MRPL32, NDUFAF1, NDUFB1, TIMM50, PSMC4, TIMM29, DLAT, ATG10, COX16, RPIA, NDUFAF6, TIMM10, TIMM17B, PSMD9, NDUFV1, MEGF11, PSMC3, COX20, NDUFS6, MCM7, IDH1, MLXIPL, MRPL36, TKT, MRPL53, PDHA2, SLC25A11, ATP5MK, PSMA8, TXNRD2, RPE, MRPL41, PKM, MRPL17, COX17, COX7A1, NDUFS3, NDUFB7, G6PD, PIK3C2A, FIS1, PSMC5, PINK1, ETFDH, PGK1, ATP5MG, MRPL10, MRPL44, NDUFA9
Column: 42003_2021_2974_MOESM5_ESM.xlsx-Supp-data_2-Unnamed_2
Caption: genes were not different between the physogastric queen stages QT3 and QT4 (Supplementary Data **2**)  Supplementary Data 2

Paper: PMC8758687
